Paper: PMC2394658
Source: Rummagene, which extracts columns of genes from supplementary tables. Genes are given as human symbols even where the study used another organism, and not in the table's order.

Column: pone.0002345.s002.xls-Binding_Similarity_Scores-Ensembl_Gene_Id1
Caption: The (RXRB-RXRB) pair in fact corresponds to two distinct (partially overlapping) Ensembl genes. See **Data file 2**  This contains supplementary data in two worksheets(0.04 MB XLS)  Click here for additional data file
Genes (57): MYF5, IRF6, RUNX2, RXRA, SMAD1, SMAD5, ESR1, PAX2, ARNT, STAT6, IRF5, ATF2, HNF4A, TFAP2C, FOSL2, SPI1, DBP, NFKB2, NR2F1, RNF31, JUND, TCF7, FOXA2, JUNB, ETS1, THRA, STAT1, RARG, E2F1, SOX10, TCF3, ELF2, RARB, RXRG, ESRRA, NFE2L1, FLI1, FOXO3, HNF4G, STAT4, SREBF1, CREM, SP4, TFAP2B, MEF2A, PAX8, E2F2, STAT3, FOXF1, RARA, GATA3, HLF, PPARG, ELK3, NR1H3, THRB, VDR

Column: pone.0002345.s002.xls-Binding_Similarity_Scores-Gene_Symbol1
Genes (59): FLI1, STAT6, FOXA2, TCF7, FOXO3, ESRRA, RXRG, ELK3, HNF4A, FOSL2, RUNX2, NFKB2, SPI1, IRF6, PAX2, TFAP2B, VDR, CREM, SOX10, NFE2L1, STAT1, THRA, RXRA, HLF, MEF2A, GATA3, JUND, FOXF1, ATF2, PAX8, E2F2, RXRB, TCF3, SP4, RARB, IRF9, IRF5, RARA, ARNT, JUNB, SREBF1, ETS1, STAT3, NR2F1, E2F1, PPARG, NR1H3, TFAP2C, RARG, SMAD5, ELF2, HNF1B, THRB, MYF5, HNF4G, SMAD1, ESR1, STAT4, DBP

Column: pone.0002345.s002.xls-Binding_Similarity_Scores-Ensembl_Gene_Id2
Genes (55): ESRRA, HNF1A, MYOD1, IRF5, TFAP2A, PPARG, HNF4G, STAT3, RUNX1, ATF7, TFAP2C, PAX8, SOX9, SREBF2, STAT4, SP3, FOXA1, THRA, TEF, FOXF2, GATA2, PPARA, STAT5B, RARA, CREB1, NR2F1, FOSL1, IRF4, NFKB1, RXRA, E2F3, NR2F2, VDR, RARG, PAX5, HLF, ELF1, FOXO1, E2F1, SMAD1, TCF12, ARNT2, SMAD2, THRB, TCF4, NR1I2, ETS2, NFE2L2, STAT2, ERG, FOS, LEF1, JUN, ELK4, MEF2D

Column: pone.0002345.s002.xls-Binding_Similarity_Scores-GeneSymbol2
Genes (57): RARG, LEF1, PAX8, ELK4, STAT3, TEF, NR2F2, SPIB, ESRRA, FOSL1, NFE2L2, SREBF2, NR1I2, TCF4, IRF4, GATA2, RUNX1, IRF5, E2F3, STAT5B, RARA, ELF1, FOS, FOXA1, SP3, SOX9, TFAP2C, TFAP2A, RXRA, NFKB1, ARNT2, E2F1, HNF1A, ERG, RXRB, SMAD2, NR2F1, JUN, THRB, TCF12, SMAD1, MYOD1, ATF7, VDR, PPARA, PPARG, FOXF2, STAT2, CREB1, HNF4G, FOXO1, ETS2, STAT4, PAX5, MEF2D, HLF, THRA

Column: pone.0002345.s002.xls-Expression_Data-Ensembl_Gene_Id
Genes (94): E2F3, SOX10, PAX5, TFAP2A, TCF4, NR1H3, E2F2, FOXA2, THRA, TFAP2C, MYOD1, JUNB, ERG, ESR1, STAT4, HNF4G, NFE2L1, THRB, FOXO3, ELF1, ATF2, PAX2, FOXO1, FOSL2, RXRA, JUND, HNF4A, ELK4, LEF1, SREBF2, GATA2, VDR, NR2F1, SMAD1, STAT5B, ELF2, CREB1, NFKB2, ELK3, PPARG, TFAP2B, SPI1, TCF12, MEF2D, NR1I2, STAT3, E2F1, ARNT, SMAD5, RARG, ESRRA, SP4, CREM, HNF1A, RUNX2, MEF2A, TEF, HLF, NFE2L2, RUNX1, PPARA, JUN, NR2F2, IRF5, RARA, FOXF1, STAT6, ARNT2, ETS2, STAT1, TCF7, FOXA1, ATF7, STAT2, FOXF2, TCF3, PAX8, RARB, FOSL1, FOS, SOX9, IRF4, NFKB1, RXRG, DBP, SMAD2, IRF6, MYF5, GATA3, RNF31, ETS1, SP3, SREBF1, FLI1

Column: pone.0002345.s002.xls-Expression_Data-Gene_Symbol
Genes (97): E2F2, HNF4G, FOSL2, THRB, SREBF2, NFE2L2, HNF1B, RUNX2, STAT5B, ELK4, MYF5, RXRG, ESRRA, ARNT, FOS, PPARA, GATA2, ETS1, SMAD5, SPIB, ERG, ESR1, STAT2, GATA3, FOXO1, NFKB1, MYOD1, ELF1, RUNX1, PAX5, NR1I2, ATF2, PAX8, RXRA, IRF9, ARNT2, MEF2A, CREM, E2F3, SP4, JUND, ELF2, FOXA2, NFE2L1, IRF5, HNF4A, NR2F2, THRA, FOXA1, TEF, TFAP2A, ATF7, RARB, TCF7, RARG, SOX10, TCF12, SREBF1, STAT4, IRF4, FLI1, VDR, TCF3, FOXF2, HNF1A, JUN, STAT6, SOX9, E2F1, NR2F1, STAT3, SP3, PPARG, JUNB, SMAD1, FOSL1, RARA, RXRB, TCF4, TFAP2C, LEF1, NFKB2, CREB1, ETS2, STAT1, FOXF1, HLF, IRF6, MEF2D, DBP, SPI1, TFAP2B, ELK3, NR1H3, SMAD2, PAX2, FOXO3
